Source: Rummagene, which extracts columns of genes from supplementary tables. Genes are given as human symbols even where the study used another organism, and not in the table's order.

Genes (34): PAX5, YY1, WT1, STAT5A, PAX4, DNMT3B, STAT5B, CEBPE, TCF3, MECOM, IRF4, CEBPA, AFF3, RUNX1, MLLT10, EZH2, RELA, ARID5B, PRDM16, GFI1, TP53, STAT3, ARNT, DNMT1, NR3C1, TLX3, ETV6, FOXO3, MNX1, CREBBP, NFKB1, DNMT3A, CTCF, ZFX
Column: peerj-09-11803-s007.xlsx-Sheet1-Transcription_factors
Caption: 34 transcription factors, 74 modulators (40 oncogenes and 34 TSGs) and 176 target genes (**Table S1**)  The gene list of 205 validated consistent motifs from TARGET and GEO  Click here for additional data file

Genes (74): YY1, CRLF2, MECOM, THBD, SEPTIN4, DNMT1, TAC1, NSD1, RB1, S100A8, PAX5, SET, BCL2L11, CDKN2A, WT1, AKT1, NRAS, BCR, IL7R, PRDM16, IRF4, LAT2, JAK2, CYLD, XIAP, MME, TCF3, GFI1, PBX1, CREBBP, ABL1, IKZF1, BLK, NPM1, MET, HSPA1A, MERTK, GSTP1, TFPI2, VEGFA, FAS, NUP98, HSPB1, AFF1, MTOR, CASP8, ETV6, BAALC, TP53, DNMT3B, CXCL12, THY1, FOXO3, FBXW7, CEBPA, ATM, EZH2, DNMT3A, RPL10, CDX2, CCN2, IDH1, NBN, PLK1, FLT3, STAT3, BHLHE41, AFF3, SOX4, STAT5A, CTCF, ABCG2, RPL5, PTEN
Column: peerj-09-11803-s007.xlsx-Sheet1-Modulators

Genes (176): DOCK2, TSC2, RARA, LYZ, WNT16, GFI1B, GSS, FHL5, BCAP29, PDE4B, MAN2A1, LGALS3, PAWR, IL6ST, NGF, TRIB1, WEE1, STAT5B, ATAD2, TARDBP, GDE1, POP4, DMBT1, PRKAA1, NALF2, DUSP11, RNF19B, NFKB1, RPA1, GRN, FOXM1, DOK2, REN, NFE2, TIMP1, ARF1, A1CF, PPIP5K2, APAF1, ZAP70, MUTYH, UBE2H, EP300, TNFRSF11B, SH2D1A, TGFBR1, S100A8, ERCC1, ECPAS, PRKDC, PLAUR, LCT, MAP3K8, CD8A, POLD1, RDX, AQP5, HIF1A, ADIPOQ, PIK3C2A, MAP1LC3B, IL4, FCER1G, PICALM, SIRPA, KPNB1, CEBPB, CD33, PBK, CUX1, R3HDM2, MEIS1, LYN, CD1C, SGSH, RPS6, SLTM, MED13, SELL, SMC4, TFEC, STMN1, ANXA5, ARID4B, CTSB, IRF5, HLTF, MCUB, FHL3, RGS11, ST8SIA4, CDA, SAMHD1, FGGY, CALR, ZC3H7A, INSR, DDX5, HLA-DPB1, SF3B1, P2RX7, KLRD1, NKX2-5, FOXO3, ALOX5, XPC, ARAP1, ADIPOR2, LRRC42, CDK4, CNTN1, MACROD1, LGALS9, IL21, CST7, PYGL, CRIM1, CDX2, HLA-DRB1, SERPINA1, XRCC4, BACH2, IDH2, MEN1, CYLD, ZC3H4, RAB31, SEMA4D, CCN2, CELSR2, CCR4, PTPRJ, DPP8, SNRNP200, SIGIRR, ZNF639, RAPGEF5, HK3, ZMIZ1, RAG2, CSF2RB, CD200, OGG1, TRRAP, PPP4C, S100A9, PTCD3, STAT5A, NUCLEOLIN, HOXA4, RB1CC1, OLIG2, HELLS, MARCO, SPAG9, CDH6, FMR1, TGFB1, TNIP2, AFF4, CSF3R, CYP2A6, FOXO1, XRCC6, MAP3K9, ITPR2, PGK2, CD14, MSN, NKX3-1, BRAF, CD27, SYNJ2, BGN, HLA-E, HERC2
Column: peerj-09-11803-s007.xlsx-Sheet1-Target_genes

Genes (104): DNMT3A, GSTP1, S100A9, BLK, MMP9, XIAP, CXCL12, BAG1, IL2, IL6, FBXW7, ATF5, GHRL, VEGFA, BIRC5, MDM2, MECOM, TERT, LIG4, PRAME, CTLA4, NCAM1, TNFRSF1A, BRAF, LEP, DDX3X, MERTK, PLK1, BDNF, TIMP1, PICALM, NR3C1, CREBBP, FLT3, BIRC7, KRAS, JAK3, NFKB1, NPM1, NOS3, SEPTIN4, NOTCH1, RB1, HMGB1, HSPB1, HK3, CD34, RIPK1, IL1RN, BCL2L13, BCL2L11, S100A8, RELA, CASP8AP2, TNF, HSPA1B, TP53, STAT5A, MIF, KIT, ABCC1, OGG1, PTGS2, IDO1, STAT5B, ABL1, CASP8, AKT1, MTOR, SOX4, BTK, CBL, IL10, MMP2, ASNS, BTG1, CDKN1B, FOXO3, HDAC4, WT1, MPO, TOP2A, SET, HSPA1A, FLT4, NQO1, PTEN, JAK2, FAS, COL18A1, STAT3, MET, PAX4, CYLD, ABCB1, FASLG, XRCC4, EP300, CXCR4, MDK, CCN2, CXCR3, CDKN2A, ATM
Column: peerj-09-11803-s008.xlsx-Sheet1-Cell_death_gene_list
Caption: leucocyte and lymphocytes in our hierarchical regulatory network based on the functional term curations (**Table S2**)  Gene list of four subnetworks on cell death, cell proliferation, haematopoiesis and activation of leucocytes and lymphocytes  Click here for additional data file

Genes (102): FLT1, TIMP2, CDKN2B, BIRC5, DNMT1, ATF5, CD33, MECOM, SOX4, CXCR3, NPM1, IL10, ARNT, MMP9, HLA-DPA1, TNF, BRCA2, ABCC4, WT1, IL15, HLA-DRB4, ATM, JAK3, HLA-A, CDKN1B, CDX2, CEBPA, CCNA2, TERT, STAT3, XIAP, HMGB1, RUNX1, CDKN2A, PTEN, JAK1, MTOR, ZAP70, TIMP1, NOS3, CCND2, KIT, XRCC4, RELA, FLT4, BTG1, FAS, ABL1, HLA-DPB1, CYBA, HDAC4, CD9, BRAF, BLK, NR3C1, PTGS2, TP53, IDO1, JAK2, EZH2, PRAME, MDM2, BDNF, COL18A1, NBN, KMT2A, NRAS, LIG4, CTLA4, FOXO3, GATA2, IL6, EPS15, GHRL, KRAS, NOTCH1, IL2, TAC1, TET1, BIRC7, BTK, AKT1, CCN2, LEP, GSTP1, RB1, TNFRSF1A, FLT3, IGFBP2, STAT5A, STAT5B, NCAM1, TCF3, HLA-DRB1, TNFSF13, VEGFA, MIF, FBXW7, PBX1, CXCL8, CXCL12, FASLG
Column: peerj-09-11803-s008.xlsx-Sheet1-Cell_proliferation_gene_list

Genes (65): FLT3, CTLA4, CDKN2B, RIPK1, JAK2, MERTK, TOP2A, IRF4, TCF3, PRDM16, IKZF1, JAK3, KIT, STAT5A, FLT1, SOX4, FOXO3, CEBPE, IL10, LIG4, PICALM, LEPR, BRCA2, IL2, IL15, KMT2A, ATM, PBX1, CDKN2A, RUNX1, ARNT, ERCC2, CEBPA, HMGB1, BRAF, TP53, CASP8, MMP9, ZAP70, FAS, ABL1, EP300, NOTCH1, PRMT1, MECOM, LEP, ETV6, GATA2, CYLD, PTPN11, MTOR, CD34, IL3RA, STAT5B, IL6, VEGFA, BTK, IL7R, GFI1, TNF, HDAC4, FANCD2, RB1, ERCC1, XRCC4
Column: peerj-09-11803-s008.xlsx-Sheet1-Hematopoiesis_gene_list

Genes (60): CXCR4, LAT2, LIG4, IDO1, SOX4, CXCL8, IL6, HLA-DRB1, FAS, IL7R, ERCC1, HMGB1, FANCD2, EP300, TAC1, HFE, STAT5A, BTK, HLA-DPB1, HLA-A, TCF3, CDKN2A, STAT5B, HLA-DRB4, GATA2, HLA-DPA1, HDAC4, MTOR, PTPN11, BCR, HPRT1, ATM, LEPR, CYLD, ABL1, CTLA4, FLT3, TLR6, LEP, IKZF1, MERTK, KIT, XRCC4, IL10, AKT1, NBN, THY1, MIF, IGFBP2, IL15, BRAF, CASP8, CXCL12, IRF4, ZAP70, JAK3, IL2, TP53, TNFSF13, TLR9
Column: peerj-09-11803-s008.xlsx-Sheet1-Activation_of_leukocytes_and_lymphocytes_gene_list

Genes (22): PRDM16, CEBPA, EZH2, FOXO3, RUNX1, CREBBP, CTCF, YY1, NR3C1, TP53, TCF3, DNMT3A, RELA, ZFX, DNMT1, ARID5B, STAT5A, NFKB1, STAT5B, PAX5, STAT3, MECOM
Column: peerj-09-11803-s009.xlsx-Sheet1-Transcription_factors
Caption: 39 genes with numerous features established 41 regulatory loops between transcription factors and TSGs/oncogenes (**Table S3**)  List of regulatory loops in the childhood ALL-specific regulatory network  Click here for additional data file

Genes (39): S100A8, RARA, PTPRJ, HIF1A, CUX1, NFKB1, NKX3-1, DOK2, MEN1, CYLD, IRF5, SPAG9, FOXM1, RPA1, HLTF, PBK, CDK4, FOXO1, STAT5B, PRKAA1, RB1CC1, MEIS1, GFI1B, CDX2, TGFB1, CCN2, APAF1, TSC2, FOXO3, STMN1, STAT5A, DMBT1, MAP3K8, MACROD1, BRAF, PAWR, CSF3R, TRIB1, ARF1
Column: peerj-09-11803-s009.xlsx-Sheet1-Target_genes

Paper: PMC8286060
